Paper: PMC7167978
Source: Rummagene, which extracts columns of genes from supplementary tables. Genes are given as human symbols even where the study used another organism, and not in the table's order.

Column: PMIC-10-4320.nxml--Gene_name
Genes (125): SPCS2 SLC25A3 DTX3L H2AX VDAC3 VAPA EFHD2 SSR4 CCAR2 NDUFB8 ENY2 CKAP4 TMCO1 EIF5A BASP1 UQCRFS1 DDX42 PHB2 GHITM EEF1A1 TOMM40 UQCRC1 MCM5 SYNE1 MCU PARP14 NDUFV1 FAM162A TOP2A POLDIP3 IFI35 SLC25A13 OCIAD1 PRDX1 VDAC1 SLC25A1 HELLS NDUFB6 WARS1 NDUFS3 GNAS ADAR KTN1 VDAC2 STOM ATAD3A DNAJC11 PLS3 PLEC IMMT NDUFB10 MCTS1 TOMM70 EIF1 KRT18 RPS23 RACK1 RNF213 SOD2 LGALS3BP YJEFN3 FLNB HMOX1 NDUFV2 MYADM SLC25A6 PRKCSH MRPL49 STOML2 ALDOA RAC1 SLC25A5 IFIT1 RAB35 MTCH1 TMED2 YWHAQ PLOD2 TOMM20 PNPT1 TFAM TIMM23B PSME1 NDUFA5 TGM2 MGST3 HRNR TUBB TCEA1 ACTN1 HSP90AB1 PABPC1 PRNP SND1 COX6B1 TMEM11 MGST1 NDUFS7 ATP5PO RPS28 AGR2 UQCR10 VIM MX1 ATP5F1A NDUFB4 RRBP1 CAVIN1 ENO1 OAS3 STAT1 PGAM5 DEK SLC25A24 NACA SLC25A11 TMED10 TAGLN2 PHB1 COX4I1 NDUFS8 UQCRH B2M H2BC21 UQCRB
